Paper: PMC5671994
Source: Rummagene, which extracts columns of genes from supplementary tables. Genes are given as human symbols even where the study used another organism, and not in the table's order.

Column: Data_Sheet_1.XLS-Sheet2-Unnamed_3
Caption: Click here for additional data file
Genes (10): ATP5PF, F10, F11, F12, F2, F3, F5, F7, F8, F9
